Paper: PMC11089031
Source: Rummagene, which extracts columns of genes from supplementary tables. Genes are given as human symbols even where the study used another organism, and not in the table's order.

Column: 12672_2024_Article_1005.nxml-Table_1-Target_Names
Genes (5): ACTB, CDK3, G3BP2, TM9SF2, ZNF692

Column: 12672_2024_1005_MOESM5_ESM.xlsx-supplementary_table_2-Tbale_SII_The_differential_expressed_genes_between_tumor_subtype_TP1_and_TP2
Genes (265): ABI2, ACADVL, ACSM2A, ACSM2B, ACTN1, ACTN4, ADAR, ADM, AFF4, AHCYL1, AHNAK, AIG1, AK4, AKAP9, ANAPC5, ANGPTL4, ANKRD11, ANKRD12, ANPEP, APOE, ARGLU1, ARHGAP29, ARMCX3, ASH1L, ATP13A3, ATRX, BHLHE41, BHMT2, BIRC2, BIRC3, BNIP3L, BRD2, BSDC1, C6orf62, CALD1, CCN1, CCNL1, CCNL2, CD46, CDC37, CDK18, CELF1, CES4A, CFLAR, CIMAP1B, CLTC, CNDP2, COL23A1, COPA, CRYZ, CSNK1A1, CSNK2A1, CTNND1, CTTN, CXCR4, DARS1, DDIT4, DDX17, DDX3X, DDX5, DEPP1, DHX36, DIAPH1, DLG1, DNAJC7, DOC2A, DPP7, DUSP1, DYNC1LI2, DYNC2I1, ECHDC2, EGFR, ELP2, EML4, ENO2, ENPP3, EPB41, ERRFI1, ESF1, EWSR1, FBXO17, FNDC3B, FNIP1, FOS, FUS, GADD45A, GATM, GCC2, GLS, GOLGA4, GOLGB1, GPBP1, GTF2H2, HADHA, HGD, HGSNAT, HIBCH, HIPK2, HLA-DQB1, HLA-F, HNRNPA3, HNRNPH1, HNRNPU, HSD3B7, HSF4, HSPA1A, ID2, IFI16, IL6ST, ILF3, INTS3, IRF2BP2, ITGAV, JAK1, KLF6, KMT2E, KNOP1, LENG8, LEPROT, LONP2, LPGAT1, LPIN3, LPP, LRRC41, LRRFIP1, LTBR, LUC7L3, MAT2A, MBNL1, MDM4, MIDN, MINDY2, MLYCD, MUC20, MXI1, N4BP2L2, NAMPT, NDRG1, NDUFS2, NFE2L2, NFIA, NFKBIA, NIT2, NME3, NSD1, NT5C, OGA, OGT, ORMDL1, PARP14, PAX8, PDK4, PDLIM5, PDZK1, PFKL, PFKP, PGGHG, PHF14, PHIP, PIM3, PLEKHA1, PLEKHA5, PLXNB2, PNCK, PNISR, PNN, PPHLN1, PPIG, PPP1R15A, PPP2CB, PRMT2, PRODH, PRPF38B, PRRC2C, PTBP1, PTPRF, PWWP3A, QTRT1, RASSF4, RASSF7, RBM39, RBMX, RBPJ, RBPMS, RETREG1, RRAD, RRBP1, RSRC2, RSRP1, RTL8C, RUFY3, SAT2, SCAF11, SCARB2, SERPINB6, SF1, SF3B1, SFPQ, SFXN1, SH3BP2, SH3YL1, SLC17A3, SLC22A5, SLC25A37, SLC2A3, SLC37A4, SLC38A1, SLC4A7, SLC5A12, SLC67A1, SLC6A8, SLC75A1, SLTM, SOD2, SON, SORBS2, SPSB3, SPTBN1, SREK1, SRRM2, SRSF1, SRSF10, SRSF11, SRSF4, SRSF6, SRSF7, STAT3, SULT1C2, TAF1D, TBL1XR1, TCF25, TGM2, TM7SF3, TMEM165, TMEM243, TMEM259, TNIP1, TNRC6B, TOR1AIP2, TPM1, TRA2B, TRABD, TRAP1, TRIM38, TRIM44, TRIM56, TSC22D3, TTC3, U2SURP, UBA5, UBE2G2, USP16, VAMP2, VCAM1, VEGFA, VMP1, WSB1, WWTR1, YIPF4, ZBTB20, ZBTB38, ZBTB44, ZFP36, ZNF395, ZNF83
